Gene lists read by software from the paper's tables and supplementary files (Rummagene). Names were converted to human gene symbols, whatever the organism studied; row order is not kept.

Genes (57): FTH1, ZAP70, NUAK2, CD47, GOLGA8A, CCNDBP1, CLEC4C, RBM4, RPS25, ZNF48, RPS12, LCN2, POLR2I, SLC7A7, GBA1, MRPL54, PEAK3, THBS1, MTMR3, UBE2G2, RFX5, CCT7, PELI1, LRRC25, RPS2, HLA-DRB4, SNRNP70, C7orf25, HMGXB3, SLCO3A1, DPM2, HMBS, SIRPB1, HLA-DRB5, TIMM23, PRMT5, MOB3A, ANXA2, PSMB3, GART, ST6GALNAC4, IMPDH2, MKNK2, PITPNM2, OCIAD2, PDS5A, COMMD1, ZNF641, ATP5PB, TM2D1, TMEM176A, STAMBPL1, FAM117B, SPAG9, ABHD5, HIGD1A, ABCF1
Column: 41398_2019_373_MOESM4_ESM.xlsx-01_SuppTable_txt-Human_Gene
Caption: For this study, 63 genes (see supplementary table **1**)  Supplemental Table 1

Genes (61): GOLGA8A, SLCO3A1, NUAK2, ST6GALNAC4, HMGXB3, ZNF641, STAMBPL1, CCT7, RFX5, ANXA2, POLR2I, RPS2, SPAG9, RPS25, SNRNP70, CCNDBP1, DPM2, FAM117B, GBA1, MKNK2, PEAK3, ZNF48, UBE2G2, TM2D1, MTMR3, CLEC4C, HLA-DRB4, CD47, H2AC18, MRPL54, SIRPB1, TIMM23, PELI1, HLA-DRB5, MOB3A, SLC7A7, ABHD5, IMPDH2, GART, FAN1, C7orf25, RPS12, ABCF1, THBS1, FTH1, PDS5A, TMEM176A, HMBS, PRMT5, FAXDC2, ATP5PB, COMMD1, ZAP70, PITPNM2, OCIAD2, RBM4, PSMB3, COA1, HIGD1A, LCN2, LRRC25
Column: 41398_2019_373_MOESM5_ESM.xlsx-02_SuppTable_txt-Genes
Caption: node degree of each gene—i.e., the number of significant edges of this node—was calculated. RPS**2**  Supplemental Table 2

Paper: PMC6351530
